Paper: PMC12663406
Gene lists read by software from the paper's tables and supplementary files (Rummagene). Names were converted to human gene symbols, whatever the organism studied; row order is not kept.

Column: 42003_2025_9121_MOESM1_ESM.pdf-0-Unnamed_0
Genes (5): RAB8A, RAB13, RAB2A, RAB4A, RAB10
